Paper: PMC5425966
Source: Rummagene, which extracts columns of genes from supplementary tables. Genes are given as human symbols even where the study used another organism, and not in the table's order.

Column: 12950_2017_Article_156.nxml--Gene
Caption: Bio Inc, Japan. All reactions were performed using the following schedule: 95 °C for **1**  Mouse primers used for qRT-PCRMuRF1Atrogin-1PGC-1αCOX8BNDUFA2PPARαCPT1βACADMACADLMYL2MYH7myoglobinTNNI1TNNT1MYHC2TNNI2TNNT3TNNC2MYHC4β-actin
Genes (11): ACADL, ACADM, MB, MYH7, MYL2, NDUFA2, TNNC2, TNNI1, TNNI2, TNNT1, TNNT3
